Paper: PMC12184783
Gene lists read by software from the paper's tables and supplementary files (Rummagene). Names were converted to human gene symbols, whatever the organism studied; row order is not kept.

Column: jir-18-8085.nxml-Table_1-Regulatory_Molecules
Genes (9): TNFRSF10A, ALKBH1, METTL3, IGFBP2, WTAP, FTO, SMOC2, JAK3, RIPK2

Column: jir-18-8085.nxml-Table_2-Ferroptosis_Gene
Genes (10): PTGS2, SIRT1, SLC7A11, SLC39A8, GPX4, TNF, TFRC, TP53, ACSL4, NOX4

Column: jir-18-8085.nxml-Table_3-Gene
Genes (9): DLD, DLAT, GLS, LIPT1, PDHA1, MTF1, PDHB, FDX1, CDKN2A
